Paper: PMC8665405
Gene lists read by software from the paper's tables and supplementary files (Rummagene). Names were converted to human gene symbols, whatever the organism studied; row order is not kept.

Column: main.nxml--Gene
Caption: Nucleotide sequences for genes of interest used in the current study are listed in **Table 2**  Gene-specific primers used in real –time quantitative PCRCCKNPYAGRPPYYPOMCGhrelinNaPi-IIbCCKARMC4RMC3R
Genes (8): AGRP, CCK, CCKAR, MC3R, MC4R, NPY, POMC, PYY
